Paper: PMC10104783
Source: Rummagene, which extracts columns of genes from supplementary tables. Genes are given as human symbols even where the study used another organism, and not in the table's order.

Column: 41556_2023_1096_MOESM22_ESM.xlsx-Extended_Data_Fig_3K-Unnamed_1
Genes (5): CXCL8, CXCL9, CHEK1, CXCL10, IL6
